Paper: PMC12005726
Source: Rummagene, which extracts columns of genes from supplementary tables. Genes are given as human symbols even where the study used another organism, and not in the table's order.

Column: elife-93921-supp1.xlsx-Sheet1-BTK
Genes (25): FLT1, CSK, JAK2, LYN, AXL, ALK, JAK1, FGFR2, KDR, FLT4, PDGFRA, RET, FLT3, JAK3, SYK, KIT, FGFR1, PDGFRB, FGFR4, ABL1, IGF1R, EGFR, YES1, MET, FGFR3

Column: elife-93921-supp1.xlsx-Sheet1-MERTK
Genes (24): WEE1, BMX, EPHA10, BLK, FYN, EPHA1, ROS1, EPHA2, EPHA3, EPHB4, FES, FRK, ITK, INSR, DDR2, SRC, TYK2, CSF1R, DDR1, TYRO3, HCK, FGR, TXK, EPHA4

Column: elife-93921-supp1.xlsx-Sheet1-EPHA5
Genes (24): LCK, SRMS, TNK2, ERBB2, EPHB2, PTK2, PTK2B, PTK6, NTRK1, EPHB3, NTRK2, EPHA8, TEK, INSRR, EPHB6, EPHA7, MST1R, EPHB1, ERBB4, ABL2, EPHA6, ERBB3, TNK1, NTRK3

Column: elife-93921-supp3.xlsx-Sheet1-Target_gene
Genes (16): KDM3A, KDM3B, ITK, PHF8, BTK, KDM5A, EGFR, PTK6, KDM4B, JMJD1C, KDM4A, KDM5B, KDM4D, KDM4C, IGF1R, PDGFRA
